Paper: PMC11554709
Gene lists read by software from the paper's tables and supplementary files (Rummagene). Names were converted to human gene symbols, whatever the organism studied; row order is not kept.

Column: 10555_2024_Article_10216.nxml-Table_1-MRPS
Genes (5): MRPS12 MRPS16 MRPS18B MRPS23 MRPS31

Column: 10555_2024_Article_10216.nxml-Table_2-MRPL
Genes (18): MRPL1 MRPL10 MRPL12 MRPL13 MRPL15 MRPL19 MRPL20 MRPL35 MRPL36 MRPL37 MRPL38 MRPL39 MRPL4 MRPL42 MRPL44 MRPL49 MRPL54 MRPL9

Column: 10555_2024_10216_MOESM1_ESM.docx-0-MRP
Genes (29): MRPL14 MRPL16 MRPL17 MRPL18 MRPL22 MRPL23 MRPL24 MRPL27 MRPL3 MRPL40 MRPL41 MRPL46 MRPL48 MRPL50 MRPL51 MRPL52 MRPL57 MRPS10 MRPS11 MRPS17 MRPS18A MRPS18C MRPS22 MRPS28 MRPS33 MRPS35 MRPS6 MRPS7 MRPS9
